Paper: PMC9113931
Source: Rummagene, which extracts columns of genes from supplementary tables. Genes are given as human symbols even where the study used another organism, and not in the table's order.

Column: 41417_2022_428_MOESM2_ESM.xlsx-bin10_non-coding-overlapping_gene_refgene_Symbol
Caption: significantly elevated densities of non-coding mutations in MCL can be found in Supplementary Table **2**  Supplementary table S2
Genes (12): ETV6 ANKRD36C NKIRAS2 BCAS3 KAZN IGLL5 CCND1 SMPD3 DMD ENTREP2 FAM227B SHC2

Column: 41417_2022_428_MOESM2_ESM.xlsx-bin10_non-coding-neighboring_gene_to_the_left_refgene_Symbol
Caption: significantly elevated densities of non-coding mutations in MCL can be found in Supplementary Table **2**  Supplementary table S2
Genes (25): DNAJC7 NOTCH2 LAT FRMPD4 PRDM2 RUMY3 NID1 FRMD1 PYDC2 EMX2 GALK2 PABPC5 KDM5D C2CD4C AGPAT3 TMCC1 NBPF11 PPM1D PRMT7 PRAMEF7 OR2T27 HTR1D APBA2 DMD CSMD1

Column: 41417_2022_428_MOESM2_ESM.xlsx-bin10_non-coding-neighboring_gene_to_the_right_refgene_Symbol
Caption: significantly elevated densities of non-coding mutations in MCL can be found in Supplementary Table **2**  Supplementary table S2
Genes (25): GLRA2 MARK1 TRAPPC10 PRAMEF6 PRPS2 RUMY2 KAZN FAM47A PPIAL4D STAC OR14I1 CROCC RAB11FIP2 DTWD1 NBPF20 LTO1 PCDH11X ZFP90 RSPH14 GPR137B ZNF385C CIMAP1D CCND1 FGF12 BCL2L14

Column: 41417_2022_428_MOESM2_ESM.xlsx-bin100_non-coding-overlapping_gene_refgene_Symbol
Caption: significantly elevated densities of non-coding mutations in MCL can be found in Supplementary Table **2**  Supplementary table S2
Genes (12): IGFALS IGLL5 CACNA1B CCND1 SLC6A3 SLC2A7 APCDD1L ENTREP2 BCAS3 NKIRAS2 ETV6 NBPF19

Column: 41417_2022_428_MOESM2_ESM.xlsx-bin100_non-coding-neighboring_gene_to_the_left_refgene_Symbol
Caption: significantly elevated densities of non-coding mutations in MCL can be found in Supplementary Table **2**  Supplementary table S2
Genes (30): LAT AGPAT3 GEMIN8 KCNB1 APBA2 DNAJC7 NBPF11 ARMCX5-GPRASP2 IGLL5 NAP1L2 KDM5D TGIF2LX NUBP2 FRMPD4 CSMD1 VAPB ANTXR2 MAGEE1 FRMD1 PABPC5 RUMY3 ITM2A PYDC2 EMX2 GPR174 PPM1D CA6 MKNK2 SPANXN4 ZC4H2

Column: 41417_2022_428_MOESM2_ESM.xlsx-bin100_non-coding-neighboring_gene_to_the_right_refgene_Symbol
Caption: significantly elevated densities of non-coding mutations in MCL can be found in Supplementary Table **2**  Supplementary table S2
Genes (28): ITM2A PCDH11X LPCAT1 ZC3H12B SPANXN3 RSPO3 RSPH14 CDX4 SLC2A5 FGF12 ZMAT3 MOB3A CCND1 BCL2L14 RAB40AL LTO1 TBX22 PRDM8 ZNF385C PRPS2 HAGH GGTLC2 ITGA6 PTGIS STAC TRAPPC10 NBPF20 RAB11FIP2

Column: 41417_2022_428_MOESM2_ESM.xlsx-bin1000_non-coding-overlapping_gene_refgene_Symbol
Caption: significantly elevated densities of non-coding mutations in MCL can be found in Supplementary Table **2**  Supplementary table S2
Genes (107): BBX IL1RAPL1 ADGRV1 COIL MYO3A SMARCA2 PRKG1 RUBCN TUSC3 NKAIN2 ROBO1 SLC14A2 CARMIL2 PBX3 LRBA CDH8 DUSP22 ME3 GAA GAS2 MUC19 NPAS3 DCC TENM2 FOXA1 TMEM266 DYM HIP1 SLC2A7 AXDND1 TIAL1 SMOX AJAP1 CCDC88A DCLK1 DPP6 ATRN WWOX SCN8A SLC30A4 H6PD HSPA8 CDC42BPA CDH9 DDR2 ANKRD12 ADGRL2 CLEC3A TRRAP PAK5 CEP112 PTPRN2 CSMD1 ZNF703 SLX4IP GREB1L LRATD2 KCNK2 ENPP2 RBFOX3 PRDM10 PLCB1 SEM1 ADAM29 RYR1 LRAT LRGUK FNDC3B MYO3B ABI1 EPHB4 DACH2 NBPF19 NEUROD6 PTPRQ TSHR MUC4 PRMT3 MAGI2 PLCB4 DIAPH2 DNAH17 TCF12 MLLT10 HMGB2 HIPK2 EBF2 PRMT2 EPHA7 NPIPB6 ADCYAP1R1 NLRP5 MGAT4C SYT7 NUP62CL KCNIP4 CDH13 STON2 HAPLN1 MITF CCND1 PLIN1 CBL DOK5 DECR1 FAM178B BCAS3

Column: 41417_2022_428_MOESM2_ESM.xlsx-bin1000_non-coding-neighboring_gene_to_the_left_refgene_Symbol
Caption: significantly elevated densities of non-coding mutations in MCL can be found in Supplementary Table **2**  Supplementary table S2
Genes (147): C18orf54 CXCL12 ADGRL3 FBXO33 OR8K3 CDH9 ARL4A HS6ST1 AXIN2 SH3GL2 MPHOSPH6 TRDN PYDC2 DMRT2 DCLK2 POF1B HTATIP2 TECRL KIF7 NLRP8 SERBP1 BAIAP2L1 FPGT VAT1L ARSJ SLC4A8 XKR9 NDST4 SKIDA1 CTSO COQ8A FAM178B RASGRP4 UAP1 CTCF FGG MMP16 GJA1 CLDN12 FANCF KCNJ3 CEBPD GBE1 CHM MUC20 PPM1D LAMP5 PDHA2 ADAMTS15 SMAD7 LRFN5 MKKS FRMD4B PTPRN2 FAR1 LRIG3 BCAR1 OR2J2 LHX9 PLXNA2 PDSS1 TGIF2LY SPATA31C2 TRIM49 LRP12 FAM156B SEM1 ZAN DOK5 OR6C68 FAM174B PRMT2 SBK1 CLEC2L EBF2 RUMY3 CHCHD7 CDC14C FRMD1 ENGASE NR2F2 CA6 GAA KCNIP4 IRX1 ADCYAP1R1 IGLL5 TMTC2 NFRKB OTOGL DCN ARX TBX3 MGAT4C SOAT1 MAT2B CDCA2 TSN PITX2 LYSMD3 DACH2 CENPF GHRHR A1CF KLF8 FAT1 UBR3 CEP128 AKAP6 PCDH10 IMPG1 ZIC3 CLNS1A GOLIM4 CCDC81 CDCP2 NBN TMX4 PGS1 NRG4 TMEM130 LCORL VEGFD LRRC10B WIPF1 NBPF11 ROBO1 DNAAF9 MAP2K6 MIPOL1 RNF24 DCLK1 GSX1 WWOX POU1F1 LRRK2 RGS10 SLC4A7 DACT1 PHTF2 RBM41 CDH2 PNPLA4 ENPP5 ROCK1 MAGEB18 GALNT7

Column: 41417_2022_428_MOESM2_ESM.xlsx-bin1000_non-coding-neighboring_gene_to_the_right_refgene_Symbol
Caption: significantly elevated densities of non-coding mutations in MCL can be found in Supplementary Table **2**  Supplementary table S2
Genes (154): MAGI1 MAP4K1 NEUROD6 TCF12 GHSR TTC6 EPHA7 SPIN1 NPTX2 SLC30A4 MAGEB18 CALB1 SLC35B4 PRSS23 JARID2 IRF4 CHRNA1 SOHLH2 FBRSL1 SEM1 EIF4A3 FGF13 OR6C4 ZFPM2 RBMY1B UGT8 LRAT SCPEP1 RPS29 NLGN4X OR14J1 MAF C16orf82 SLC16A7 DAAM1 ITPRID1 ADAMTSL1 CDH11 RPA4 XPNPEP1 FAM241A MSR1 GBE1 CYB5R5 FIGNL2 BAG3 EYA1 WWOX SLC24A5 PTPRO OR8K1 JAG1 TENM2 SLC2A5 EOMES PCDH11Y EDIL3 CSTF2T SLC14A1 LTO1 ERICH3 TMX3 NPHS2 UBQLN2 GFRA4 NBPF20 HSD17B7 FGF12 LRFN5 DCLRE1A ESCO1 ZMAT3 MAFB VWC2 ZNF678 SAP30 ANKRD30A PPP2R2A SERF1A LRRC4C KCTD3 PRMT6 ETV1 CLMP GADD45A GAD2 PPIAL4A PPP4R3C CFDP1 ACVR2A UBE2V2 FOXP1 STAC USP29 TECRL FAM156B RSPH14 GPM6A PRKD1 DNAJC1 MAGEB6 GSE1 MCAM ACD CXCL12 SDR16C5 SVIP CFAP36 CDH5 MED13L DIPK2A FSCB CNTN1 DNAAF6 APOH DYNAP NEK7 MYF6 HTR1F RCAN2 TRIM29 ZFP42 MAB21L2 TWSG1 HSF2 PABPC4L DPP6 KLHL4 PEX11A ROBO1 HHIPL2 SPSB1 ROR2 CCL26 TBXAS1 RSF1 GTF2A1 SLC6A5 EGFLAM BMX SNX7 EIF3CL DACH2 SLIT2 FYTTD1 PDGFC NKAIN2 ADGRL2 HTR1B GUCY1A1 C18orf32 TAF2 CDK14 SLC6A15

Column: 41417_2022_428_MOESM2_ESM.xlsx-bin10000_non-coding-overlapping_gene_refgene_Symbol
Caption: significantly elevated densities of non-coding mutations in MCL can be found in Supplementary Table **2**  Supplementary table S2
Genes (6): COX7B2 PAPPA2 MAST2 ZNF45 SLC6A15 CCND1

Column: 41417_2022_428_MOESM2_ESM.xlsx-bin10000_non-coding-neighboring_gene_to_the_right_refgene_Symbol
Caption: significantly elevated densities of non-coding mutations in MCL can be found in Supplementary Table **2**  Supplementary table S2
Genes (11): TSPAN19 IQUB FAM25C ZNF221 ASTN1 TECRL LTO1 ANKRD30A GABRA4 PIK3R3 SCN7A
